Paper: PMC7352454
Gene lists read by software from the paper's tables and supplementary files (Rummagene). Names were converted to human gene symbols, whatever the organism studied; row order is not kept.

Column: cancers-12-01464.nxml--Gene
Caption: enrichment in ST486 and 59 in DG75, with an overlap of 47 (Figure 3C, **Table 2**)  Overview of the Ago2-IP and Brunello results for the 47 miR-26b-5p targeting genesDG75COPS2EZH2KPNA2MRPL15NOL12EIF4ETRAPPC4ALG1FANCFB3GNT2MT2ANXT1MT1BMSMO1PPP1CCMT1EMPV17L2RHOQTBC1D7TMEM156REEP4ASB10OSCP1H3F3CPRMT3ZDHHC6DIABLOTXNDC17MGST1MSRB2FRAT2ADAM19PRKCDACBD5ZNF410ACYP2BIDSLC25A36CRADDPOLR3GSAAL1TMEM206LINC00847LOC100294145MT1LXLOC_l2_008009lnc-C2orf81-2
Genes (42): ACBD5, ACYP2, ADAM19, ALG1, ASB10, B3GNT2, BID, COPS2, CRADD, DIABLO, EIF4E, EZH2, FANCF, FRAT2, H3-5, KPNA2, MGST1, MPV17L2, MRPL15, MSMO1, MSRB2, MT1B, MT1E, MT2A, NOL12, NXT1, OSCP1, PACC1, POLR3G, PPP1CC, PRKCD, PRMT3, REEP4, RHOQ, SAAL1, SLC25A36, TBC1D7, TMEM156, TRAPPC4, TXNDC17, ZDHHC6, ZNF410
